Paper: PMC9417782
Source: Rummagene, which extracts columns of genes from supplementary tables. Genes are given as human symbols even where the study used another organism, and not in the table's order.

Column: 1613636.f1.docx-0-Target
Caption: Figures S1-S4 contain data on MSC immunophenotyping. Table S1 presents the percentage of cells expressing typical MSC surface markers in samples M10, M12, T5-50, and T5-53. Table S2 contains the primer sequences used in the gene expression assay  Click here for additional data file
Genes (7): PECAM1, ALCAM, THY1, NT5E, CD34, CD44, PTPRC

Column: 1613636.f1.docx-1-Target; 1613636.f1.docx-1-Orientation
Genes (5): CXCL11, GAPDH, CXCL9, IDO1, CXCL10
